Source: Rummagene, which extracts columns of genes from supplementary tables. Genes are given as human symbols even where the study used another organism, and not in the table's order.

Genes (8): ATP5PF, F10, F2, F3, F5, F7, F8, F9
Column: Supplementary_File_1.docx-0-Function; Supplementary_File_1.docx-1-Function; Supplementary_File_1.docx-3-Function; Supplementary_File_1.docx-4-Function

Genes (10): ATP5PF, F10, F11, F12, F2, F3, F5, F7, F8, F9
Column: Supplementary_File_1.docx-2-Function

Paper: PMC13755313
